Gene lists read by software from the paper's tables and supplementary files (Rummagene). Names were converted to human gene symbols, whatever the organism studied; row order is not kept.

Genes (5): DMAP1 DNMT1 DNMT3A DNMT3B GAPDH
Column: fgene-08-00204.nxml--Gene
Caption: Table **1**  Primers used for RT-qPCRDNMT1DMAP1DNMT3ADNMT3BGRGAPDHβ-actin

Paper: PMC5723639
